Paper: PMC10242039
Source: Rummagene, which extracts columns of genes from supplementary tables. Genes are given as human symbols even where the study used another organism, and not in the table's order.

Column: Table_1.docx-0-Unnamed_0
Caption: system (Q711, Vazyme, Nanjing, China). Primer sequences used in this study are listed in **Supplementary Table S1**  Click here for additional data file
Genes (5): GABARAPL2, RELA, SP1, TBC1D17, USP8
